Paper: PMC11416656
Gene lists read by software from the paper's tables and supplementary files (Rummagene). Names were converted to human gene symbols, whatever the organism studied; row order is not kept.

Column: mmc1.xlsx-Total_analyzed_1116_genes-Symbol; mmc2.xlsx-diff-Symbol
Genes (1115): NFS1, FARS2, NARS2, ABCB8, MAOB, BID, LETM1, LIPT1, PRELID1, HIBADH, NDUFV2, AUH, FIS1, MIPEP, LDHAL6B, FECH, MTHFD1L, DHRS7B, NME3, NDUFB8, UQCRFS1, MSRB2, VWA8, MFF, SUCLG2, IDI1, CLYBL, NUDT5, MIEF1, CHCHD6, DNAJC19, ELAC2, DAP3, RCC1L, SLC25A15, MTX3, MCU, NDUFS7, AK4, TFB2M, TIMM22, PIF1, NEU4, TRIT1, TIMM8A, DHRS2, VDAC2, LONP1, GUK1, BCL2L13, UCP3, MTO1, CHCHD2, ME2, TIMM10, C1QBP, AKR1B10, LYRM7, MRPL1, ANTKMT, SLC25A18, VARS2, COQ10B, MRPS2, PTRH1, SDSL, DHX30, TIMM21, POLG2, NDUFAF4, DNM1L, MTFR1, MRPL36, ABCB7, SLIRP, MRS2, LACTB2, NDUFA6, NDUFAF3, PRXL2A, COA7, MRPS24, FUNDC2, ACACA, PYCR1, MRPS23, CA5B, GLYCTK, ECSIT, ARG2, HTATIP2, MRPS15, MRPL15, MRRF, FDX2, MMAA, COX8C, FASTKD5, MRPS10, ARF5, PAM16, PET100, MCEE, OGDH, MRPL37, SLC25A1, DECR1, ASPNAT, HSDL1, GDAP1, PARL, NDUFV3, HTRA2, FAHD1, MUTYH, GCDH, WARS2, SLC25A22, FTMT, STOML2, GTPBP6, FDPS, MGST3, MPV17L2, GSTZ1, RTL10, THEM5, MAOA, CMC4, MRPL48, VPS13D, SLC25A29, COX6A2, ACADVL, PDHX, PMAIP1, POLRMT, PTGR3, MRPL55, PDP1, POLG, FOXRED1, CS, MPV17, SERAC1, COXFA4, MRPS11, COQ8B, SLC25A34, RHOT1, IDH3A, GCSH, LRPPRC, ACSM4, BBC3, GLYAT, SMIM8, OXR1, FAHD2A, ABCA9, NSUN4, COX7A2, PRSS35, ALDH4A1, CKMT1B, TARS2, ATP5F1C, FASTKD1, ATP5PF, BIK, COX6C, ATP5ME, MRPS34, COX20, NT5M, TIMM50, CKMT1A, OXA1L, PUS1, COX7C, TUFM, GLRX2, SDHAF1, SFXN3, ACAD10, TOMM22, THG1L, SLC25A43, SFXN1, OTC, ALKBH1, MLYCD, CBR4, NDUFB3, MTFMT, XPNPEP3, BCO2, NOCT, CEP89, PLSCR3, COQ4, NIF3L1, SIRT3, HSD17B10, TSTD1, COX19, PINK1, ACAD8, MGARP, COX18, COX5A, SLC25A52, NDUFA13, DHODH, ACSM3, PGS1, MTIF2, TDRKH, DLD, OCIAD2, NDUFB10, DNA2, SLC25A20, PHB2, CCDC127, MRPL40, SNAP29, ATP5MC3, CDK5RAP1, FABP1, TIMM10B, SCO1, BCL2A1, GRSF1, BOLA3, GADD45GIP1, MRPL38, MIMS2, MPC1L, SDHAF2, PHB1, TOMM20, MIGA1, PEX11B, ACADL, COX11, ACOT9, SQOR, NDUFS6, METTL17, BAK1, GPAT2, TRMT10C, MMUT, SLC25A11, OXLD1, SEPTIN4, RMND1, CARS2, CISD3, C8orf82, ACSF3, PMPCB, MTARC2, PYURF, ROMO1, COX5B, MRPS26, DGLUCY, DMGDH, OSGEPL1, PCCB, NDUFA2, MIEF2, MRPL52, DBT, MRPL44, MYG1, COX8A, MRM3, HADHB, SLC25A10, MTERF3, MRPS25, TSFM, MRPS9, THNSL1, ARMCX2, COQ2, KMO, PRKN, DBI, APOO, MISO1, COX6A1, QDPR, MRPL16, MPV17L, NDUFS5, CPT1B, MTARC1, ALDH7A1, PTRH2, COX17, TIMM8B, SPRYD4, COX14, MRPL50, ENDOG, MTFR1L, ATP5F1A, SARS2, GHITM, PDPR, ARMCX6, SPATA19, MRPS16, GTPBP10, PRELID3B, MRPL24, ALDH1L2, ALDH9A1, ACCS, ACADS, AK2, RTN4IP1, GSTK1, HMGCL, ATP5MC2, ARMCX1, C5orf63, CHPT1, C2orf69, MRPS27, MCRIP2, PPOX, OMA1, MRPL42, CASP3, ECHDC2, SLC25A40, TIMM23, ACOT7, SLC25A19, UQCC3, PDK2, PARS2, UQCR11, HDHD5, ATP5IF1, COX6B2, CPOX, PRKACA, RNASEH1, MRPS12, MRM2, NDUFA1, EHHADH, SOD1, AHCYL1, SLC25A42, LIG3, BCL2L1, BCL2L2, TACO1, OAT, BPHL, TFB1M, PARK7, MAIP1, SIRT4, PNPO, MTRES1, ACOD1, RMDN1, HSD17B8, AARS2, YARS2, MYO19, PRORP, CKMT2, FH, TRMT61B, NUDT9, PLGRKT, ACSM1, ADCK1, UCP2, NIPSNAP3A, POLB, SLC25A53, ACOT11, AADAT, GATC, TMEM14C, HINT3, TMEM205, HADHA, SYNJ2BP, ACSM2B, FAM185A, OPA1, SLC25A21, NDUFA3, TOP1MT, CHCHD4, TMEM143, NIPSNAP1, GLUD2, FXN, TRMT2B, ABCD1, HIBCH, AASS, HPDL, PNKD, ATAD3A, EFHD1, NADK2, RBFA, EPHX2, SUGCT, PXMP2, TRMT1, NLRX1, ABCB6, CRY1, AGK, TWNK, NDUFAF6, MTCH2, NDUFB4, D2HGDH, MRPL34, VDAC3, SLC25A36, SLC25A35, TST, SPIRE1, LACTB, NT5DC3, SCP2, CCDC51, MICU1, ACLY, MRPL20, MCCD1, PRDX3, NDUFA7, CHCHD5, LIAS, PMPCA, TIMM29, AIFM1, DARS2, GPX4, GOT2, FDX1, PHYH, QTRT1, CHDH, TSPO, BCS1L, UQCR10, TOMM34, DUT, MECR, TMEM65, LIPT2, ETFBKMT, SLC25A5, TXNRD2, TK2, MCUB, BDH1, MRPS18A, MRPL51, SLC25A37, DNAJC11, SLC25A27, MTHFD2L, ATP5MF-PTCD1, HAGH, HARS2, FUNDC1, DCAKD, NDUFS3, DIABLO, ISCU, MRPS22, MCCC2, AGXT2, NME6, MRPL2, RARS2, MRPS31, LYRM1, UQCC4, CAT, PUSL1, LAP3, MICOS13, RHOT2, TIMM17B, AKR7A2, DTYMK, TIMMDC1, LYPLAL1, BNIP3, ECI2, COX4I2, NGRN, BOLA1, NT5DC2, CLPP, PPTC7, TRNT1, TCAIM, NDUFB5, CMC2, FASTK, NDUFA5, IMMP2L, MOCS1, COX4I1, HINT2, HSD17B4, TOP3A, NUDT19, SPHKAP, AFG1L, MRPL10, SLC25A51, HSCB, MRPS35, MRPL49, ABCB10, MARCHF5, PDK3, PRDX6, METAP1D, GPAM, BCKDHA, MRPL22, MRPS7, GTPBP3, COA6, TRUB2, TTC19, MTX2, GARS1, COXFA4L3, SLC25A46, MTHFS, ABCD2, ADCK5, NMNAT3, NIPSNAP2, MICU3, CLPX, AKAP10, DMAC2L, PDHA2, OXSM, MRPL32, MRPL30, SETD9, SLC25A6, LYRM4, MACROD1, LYRM2, IVD, MRPS18C, ISCA2, ADCK2, MRPL9, SUOX, ATAD1, SDHC, MRPL14, OXCT2, TEFM, SFXN5, MRPL11, PDK1, GRPEL2, PRELID3A, ATP5PO, ATP5MG, NRDC, CA5A, QRSL1, ETFA, PGAM5, COASY, SMDT1, MRPL57, ACACB, METTL8, MRPS21, NDUFS4, ALDH3A2, MRPS33, STARD7, NDUFAF2, NSUN2, MRPS6, KGD4, CPT2, PDE2A, YRDC, NLN, PDHB, MRPL3, MCUR1, COA4, SLC25A12, PABPC5, HSDL2, SAMM50, MRPL27, PPIF, UQCC1, FDXR, OSBPL1A, ETFDH, FBXL4, NDUFC1, NAGS, NDUFS1, PYCR2, SERHL2, COX16, ACOT2, GATM, CROT, POLDIP2, SLC25A25, NIT1, MRPL28, YME1L1, ADHFE1, DNAJA3, ACSM2A, COX15, MRPS14, PRDX4, PAICS, CRYZ, PXMP4, CYP11B1, MRPL54, MTRF1L, COA1, AKAP1, EXOG, CYCS, COX7A1, SPR, LETM2, SLC25A45, PDK4, PISD, ABCD3, ALKBH7, NTHL1, CISD1, NDUFAF5, C15orf61, IDH3B, MCCC1, BCAT2, THEM4, TIMM44, COQ9, ACSS3, PDSS2, MRPL41, MRM1, ACAD11, ATPSCKMT, DMAC1, MSRB3, PRELID2, CASP9, MTHFD2, SLC25A28, ALDH6A1, SFXN4, FKBP10, COX7B, L2HGDH, FASN, DMAC2, COX10, AGPAT4, AFG3L2, COA5, MUL1, GLS, GCAT, NDUFB2, BAD, TOMM40, DNAJC28, CRAT, AGMAT, ECI1, ACSS1, PPA2, OXNAD1, MRPL58, HCCS, TIMM9, ACSF2, AMACR, UCP1, MGST1, NUDT2, MGME1, ERAL1, ALDH1B1, CPT1A, HINT1, COA8, DMPK, BLOC1S1, NDUFV1, HOGA1, TOMM40L, OPA3, FASTKD4, SHMT2, NDUFAF7, ECHS1, ALDH18A1, TIMCC, METTL4, ACAA1, SLC25A23, IBA57, SUPV3L1, BAX, UQCRQ, SLC25A48, ATP5PD, MFN2, COX7A2L, MICOS10, ETHE1, MTFP1, COMTD1, BCL2, PDF, AGXT, CPT1C, MRPL45, MICU2, SDHAF4, MRPS30, ATPAF1, COA3, UQCC2, NDUFA9, MARS2, CYP27A1, NIPSNAP3B, SLC25A4, TMEM70, HTD2, SFXN2, ACSL6, RPUSD3, COQ8A, PRDX2, ATP5F1D, SIRT5, FLAD1, SLC25A47, MTERF2, NAXD, SLC25A3, TMLHE, NBR1, PTCD3, PLD6, PRODH, NSUN3, DHRS4, MRPL12, CLPB, RDH13, GPT2, ABHD10, NIT2, SMIM20, LETMD1, MDH2, HAO2, TMEM186, CYP11B2, PTCD2, USP30, MRPS17, SLC30A9, LYRM9, SDHAF3, NDUFA10, BCL2L11, ACAT1, TXNRD1, TRMU, ATP23, ABHD11, MAVS, MRPL19, SLC25A32, ECHDC1, METTL15, IMMP1L, ATP5MF, TMEM126A, DNAJC4, CPS1, COQ5, SPTLC2, ECHDC3, BCL2L10, MRPL18, GSR, RFK, ARMC10, ACADSB, MRPL35, TMEM126B, KARS1, MIGA2, TOMM7, SLC25A33, ATP5F1B, FPGS, GRPEL1, IMMT, CCDC90B, UNG, NDUFA8, AMT, SLC25A41, CRLS1, ARL2, ATP5MC1, STX17, ALDH2, PIGBOS1, TAMM41, NDUFB6, DNAJC15, ARMCX3, NDUFAF1, MRPS5, MRPL23, FHIT, ANGEL2, CYP27B1, MTIF3, MSRA, NDUFB7, MTERF4, SLC25A44, PTPMT1, POLQ, SLC25A26, GRHPR, BCKDK, MPST, SLC25A14, NAXE, DLAT, LDHB, MALSU1, SURF1, PTGES2, MFN1, MPC1, NNT, COQ10A, C6orf136, LDHD, AK3, MRPL17, SND1, PTCD1, NDUFS8, RIDA, SLC25A38, PRODH2, IDE, NME4, TXN2, TOMM70, MIMS1, RPUSD4, UQCRC1, STOM, PDE12, TIMM13, PRDX5, BNIP3L, MTPAP, MTX1, FASTKD2, NDUFS2, FMC1, APOOL, ETFB, CYB5R3, COX6B1, TOMM20L, MCL1, ALAS1, DCXR, ECH1, TRMT5, CASP8, MTFR2, PRIMPOL, ACOT13, DHRS1, HADH, MTERF1, HIGD1A, CYB5B, COMT, OXCT1, HSPA9, IFI27, SDHD, UQCRB, TMEM11, HSPD1, ALAS2, ACSL1, NUDT13, PLPBP, STYXL1, NFU1, FKBP8, SOD2, FTH1, CSKMT, SPHK2, GFER, PICK1, OGG1, ATAD3B, YBEY, NDUFB1, CYP11A1, LYPLA1, SLC25A31, TRAP1, NDUFAB1, GATB, RMDN3, PC, SCO2, CYC1, DELE1, ACSM5, GLOD4, REXO2, CHCHD1, ALDH5A1, SUCLG1, MRPS18B, CYP24A1, FASTKD3, COQ6, MMADHC, GLDC, STAR, COQ3, SLC25A24, HIGD2A, NDUFB9, PCBD2, GFM2, LARS2, KYAT3, OCIAD1, PPM1K, HDHD3, SDR39U1, MTG1, ADCY10, IDH3G, METTL5, MRPL4, NDUFA11, ATP5F1E, MRPL53, GLRX5, AGPAT5, HMGCS2, CHCHD7, BOK, RPIA, RAB5IF, ME3, SLC25A39, HEBP1, EXD2, DNLZ, SARDH, PDHA1, MTG2, ACADM, CBR3, MRPL13, TMEM177, ETFRF1, OGDHL, NDUFC2, DGUOK, SELENOO, GATD3, PNPT1, GLS2, UQCRH, IARS2, CMC1, PNPLA8, ISOC2, DLST, MMAB, NUBPL, MRPL46, PITRM1, SDHA, GFM1, RAB24, SSBP1, ABAT, TOMM6, BCKDHB, CHCHD3, AIFM2, DNAJC30, SPATA20, SPG7, EARS2, NDUFA12, PCK2, SLC25A16, GOLPH3, MRPL21, MCAT, CMPK2, SUCLA2, PDP2, PCCA, MTCH1, SLC25A30, SLC25A13, ACO2, VDAC1, HSPE1, PDSS1, AURKAIP1, TOMM5, GUF1, NUDT6, FAM162A, ACAD9, HEMK1, ACAA2, SLC8B1, TFAM, GPD2, RSAD1, MTRF1, TIMM17A, CHCHD10, UQCRC2, IDH2, NDUFAF8, DHTKD1, MRPL43, MRPL39, MRPL47, RECQL4, DDX28, NDUFB11, NOA1, MRPS28, PET117, AIFM3, ISCA1, PANK2, PREPL, GLUD1, ATPAF2, TRIAP1, COX7B2, MPC2, ATP5PB, DUS2, NUDT8, APEX1, MRPL33, COQ7, SDHB, ACP6, RDH14, ALDH1L1

Column: mmc1.xlsx-HR_altered_219_genes-Symbol
Genes (218): MRPS22, DIABLO, METTL5, IMMP1L, EPHX2, BCL2L13, SLC25A18, PRKACA, DCXR, MCUB, NDUFAF8, NEU4, TXNRD2, PANK2, MAVS, BCKDHA, AK4, SIRT3, ECI2, THEM4, QDPR, FOXRED1, C15orf61, CRY1, PMPCA, HEMK1, TOMM40, MTERF2, HIGD2A, ACAT1, SLC25A29, PPOX, NDUFB1, MTFR1L, SLC25A28, NIPSNAP3B, MLYCD, ABCB6, BCL2L1, MTERF4, FXN, NDUFA3, MIMS1, IDH3G, TOMM5, SUGCT, SDHAF1, PDHA1, BID, HINT2, SDHAF2, TRMU, TTC19, TMEM126A, DMAC1, EXOG, OXLD1, NDUFA11, RAB24, MRPL19, HTATIP2, MRM1, COQ8A, AARS2, LRPPRC, MRPL3, NMNAT3, ATP5MC1, SMDT1, BCAT2, POLRMT, ACSF3, FASTK, AKR1B10, SLC25A4, MPC2, TOMM22, MRPL49, POLQ, SLC25A34, MRPL57, PRKN, SARS2, MMAB, MOCS1, PET100, CPT1C, MTG1, MIGA2, C5orf63, OXCT2, SLC25A44, ACACB, FAHD2A, MACROD1, SFXN3, LIPT1, SFXN5, PRELID2, ACCS, NDUFS6, POLG2, PPM1K, ATAD1, ADCK2, TIMM21, ABAT, TOP3A, MIEF2, MRPS10, TACO1, DBT, ARMCX2, DHX30, UCP3, GUF1, CCDC127, GDAP1, AMACR, LYPLA1, NDUFAF5, SDSL, SLC25A52, COQ4, NDUFV3, FMC1, CCDC90B, PRODH2, NAXD, COQ10A, CDK5RAP1, MICU3, DMAC2L, ISCU, CYB5B, DDX28, UCP2, GLYCTK, ETFRF1, BCL2L2, MMADHC, METTL15, NT5M, CYP24A1, PGS1, ATPAF2, MRPL13, SLC25A11, QTRT1, ADCK1, IFI27, MTG2, SLC25A41, IDH3B, AMT, OPA3, ACSL6, MICOS10, MPC1, NDUFA13, ACADSB, TOMM70, ALKBH1, AIFM3, DTYMK, COXFA4L3, SDR39U1, ABCD2, SLC25A27, MISO1, HEBP1, IARS2, SLC25A45, ATP5F1A, GLUD1, SELENOO, LYRM2, PISD, TEFM, ARMCX1, MRPL14, MCRIP2, NDUFA7, NDUFS3, PTCD1, SLC25A53, MRPL34, ARMC10, SMIM8, PICK1, DNAJC4, SLC25A14, OGDHL, MRPL38, SQOR, ALDH5A1, MRPL16, GFER, OXR1, DNAJC28, TIMM22, BLOC1S1, PNPT1, OPA1, ACADVL, COQ6, RHOT2, SUOX, C6orf136, TIMM29, MRPL55, FDX2, SLC25A20, ATP5MF, PTCD2, FUNDC2, ETFBKMT, RSAD1

Column: mmc1.xlsx-HR_1_45_genes-Symbol
Genes (45): METTL15, AKR1B10, MACROD1, PRELID2, POLQ, OPA1, PNPT1, BID, LRPPRC, TMEM126A, MRPS22, TOMM70, DTYMK, GLUD1, AK4, BCL2L1, MCUB, SUGCT, IARS2, SQOR, ATAD1, MRPL13, DBT, HEBP1, METTL5, MRPL3, ARMC10, IFI27, MRPS10, HTATIP2, CCDC90B, BCL2L13, SFXN3, MRPL14, MIMS1, CYP24A1, MRPL16, LYPLA1, CYB5B, OXR1, MRPL19, COXFA4L3, TOMM22, MRPL49, MMADHC

Column: mmc1.xlsx-HR_1_174_genes-Symbol
Genes (173): AIFM3, NEU4, MIGA2, MOCS1, ADCK2, TEFM, NIPSNAP3B, ETFRF1, MLYCD, DMAC1, SLC25A41, DDX28, EXOG, SLC25A53, NDUFA7, OXCT2, TTC19, IDH3G, PRODH2, NDUFS3, MTERF4, SLC25A14, RSAD1, PET100, C15orf61, RHOT2, C6orf136, SIRT3, PTCD1, OPA3, ALKBH1, SLC25A28, FOXRED1, TOMM5, TRMU, PPM1K, LIPT1, ATP5F1A, MRPL38, CRY1, MMAB, GUF1, ACACB, PPOX, IMMP1L, ACAT1, BCL2L2, DCXR, DIABLO, SDSL, HINT2, SARS2, HEMK1, IDH3B, ABCD2, DMAC2L, NDUFB1, MICOS10, ACADSB, FXN, ALDH5A1, NDUFA13, NDUFA3, MTG1, PTCD2, TIMM22, HIGD2A, ATP5MF, COQ10A, TACO1, NDUFAF5, SLC25A18, MISO1, PRKACA, NT5M, ISCU, DHX30, ADCK1, FUNDC2, SFXN5, PANK2, ATP5MC1, ECI2, MTG2, OXLD1, UCP3, CCDC127, ACSL6, CPT1C, QDPR, DNAJC4, BLOC1S1, SLC25A29, QTRT1, MIEF2, NDUFV3, SLC25A52, SMIM8, FASTK, PMPCA, NDUFA11, CDK5RAP1, TXNRD2, SLC25A11, TOMM40, ETFBKMT, SLC25A27, MPC1, PGS1, EPHX2, AMT, ABCB6, TOP3A, SELENOO, FDX2, DNAJC28, ATPAF2, TIMM29, SLC25A34, SLC25A4, MRPL57, ABAT, MTERF2, ACCS, FMC1, SLC25A20, SUOX, ARMCX2, NAXD, AMACR, C5orf63, SLC25A45, COQ4, SMDT1, COQ8A, ACADVL, GLYCTK, FAHD2A, MPC2, NDUFAF8, SDR39U1, MRPL34, MAVS, MRM1, MTFR1L, POLG2, SLC25A44, LYRM2, NDUFS6, MRPL55, GFER, UCP2, NMNAT3, RAB24, ARMCX1, ACSF3, PISD, PICK1, AARS2, BCKDHA, TIMM21, THEM4, SDHAF2, GDAP1, SDHAF1, MICU3, MCRIP2, OGDHL, COQ6, PRKN, PDHA1, BCAT2, POLRMT

Column: mmc3.xlsx-Category_A-Symbol
Genes (39): PNPT1, MCUB, IARS2, MRPL3, MRPS10, SUGCT, MIMS1, BID, PRELID2, ATAD1, COXFA4L3, METTL15, HTATIP2, MRPL16, MRPL13, AKR1B10, DTYMK, SFXN3, TMEM126A, MMADHC, TOMM22, GLUD1, SQOR, OXR1, LRPPRC, IFI27, MRPL19, MRPS22, MRPL49, TOMM70, OPA1, LYPLA1, BCL2L1, BCL2L13, CYB5B, AK4, MRPL14, CCDC90B, ARMC10

Column: mmc3.xlsx-Category_C-Symbol
Genes (71): SDSL, MPC2, SLC25A14, AIFM3, HIGD2A, TIMM29, DMAC1, SFXN5, OPA3, PISD, DHX30, MCRIP2, LYRM2, NDUFA3, CCDC127, SLC25A11, MIEF2, FASTK, TOMM40, CDK5RAP1, ALDH5A1, ETFRF1, TEFM, COQ6, FOXRED1, AARS2, NDUFB1, ARMCX1, CRY1, NDUFAF5, C6orf136, GLYCTK, MRPL55, POLRMT, TXNRD2, MTG2, PPOX, GUF1, IDH3G, ADCK2, ARMCX2, ISCU, TOP3A, NDUFS6, ACSF3, LIPT1, IDH3B, MRM1, OXLD1, ALKBH1, TIMM21, NDUFAF8, MRPL34, MIGA2, TIMM22, ATP5MC1, ATPAF2, NDUFS3, CPT1C, UCP2, QDPR, MRPL57, DDX28, EXOG, TACO1, PGS1, SLC25A44, PRKACA, PMPCA, SMIM8, PANK2

Column: mmc3.xlsx-Category_D-Symbol
Genes (17): SLC25A45, MTG1, FMC1, ABAT, BLOC1S1, DIABLO, PTCD1, AMT, COQ8A, RAB24, PET100, SLC25A27, SARS2, MTERF2, NDUFA11, AMACR, MISO1
